Paper: PMC7146943
Source: Rummagene, which extracts columns of genes from supplementary tables. Genes are given as human symbols even where the study used another organism, and not in the table's order.

Column: jmedgenet-2019-106272supp001.xlsx-Supple_Table_S9-Unnamed_4
Genes (11): ABL1, ERBB4, KIT, KRAS, NOTCH1, PIK3CA, PIK3R1, RUNX1, SMO, TP53, WT1
